Source: Rummagene, which extracts columns of genes from supplementary tables. Genes are given as human symbols even where the study used another organism, and not in the table's order.

Genes (67): UFD1, NBN, UGT2B10, TUSC3, CFAP299, PTER, DCAF12, LOXL3, PRTN3, GCAT, MRPL58, DERL1, DCTN3, CD109, RHPN2, RRP7A, TBXAS1, ADA2, ACYP2, PIDD1, CYP4Z1, MOCS3, MPV17L2, GALNT14, UCHL5, TOGARAM1, TUBGCP5, PEPD, SALL4, SLC30A3, EIF2AK4, JMJD6, ZDHHC24, REEP5, LIPI, TSSC4, USH2A, GZMH, SLC3A1, SLC5A6, LAPTM5, IFT54, CHIT1, SRR, PRSS3, PDAP1, KAT8, RNF181, PAX3, SCARB2, MAIP1, SCLY, CHTF18, GTSF1L, ACE, CCDC63, GNMT, PARD3B, TACO1, SLC19A2, STAG1, GALNTL6, RFXANK, FOXJ1, KLK14, TMEM164, SMOX
Column: main.nxml--Unnamed_2
Caption: were upregulated and 56 genes were downregulated by more than 1.5 folds (Fig. 2A, **Table 1**)  A list of genes transcriptionally modulated during GSC differentiationHuman OrthologALYREFUBE2E3LATS2PELP1ABCC4TAF6LVGLL4ISOC1SHOX2FUNDC1MAFKPDZD2MCMBPDCTN5C6orf203PIDD1RBM19MOCS1NLGN4YVARSGSTT2BTDP1RPL37MARS2PAX3VPS52PRSS53BLMSLC22A24LIPNSLC35F5FKBP2SCARB2REN

Genes (34): VGLL4, SLC22A24, SLC35F5, MCMBP, RPL37, GSTT2B, PAX3, ALYREF, FKBP2, MAFK, PELP1, PDZD2, UBE2E3, MARS2, TDP1, MOCS1, NLGN4Y, PIDD1, BLM, VPS52, SCARB2, REN, ABCC4, SHOX2, LIPN, RBM19, FUNDC1, VARS1, PRSS53, MTRES1, LATS2, DCTN5, TAF6L, ISOC1
Column: main.nxml--Unnamed_7

Paper: PMC5730423
